Paper: PMC8088725
Source: Rummagene, which extracts columns of genes from supplementary tables. Genes are given as human symbols even where the study used another organism, and not in the table's order.

Column: 13045_2021_Article_1083.nxml--NCT_number
Caption: The number of clinical trials in the CAR-NK cell space is limited (Table **7**)  Registered CAR-NK clinical trialsEGFRPD-L1CyclophosphamideunknownIL-15CD19IL-2 sc
Genes (11): CD19, CD33, CD7, EGFR, ERBB2, FLT3, FOLH1, KLRK1, MUC1, ROBO1, TNFRSF17
